Paper: PMC12862615
Source: Rummagene, which extracts columns of genes from supplementary tables. Genes are given as human symbols even where the study used another organism, and not in the table's order.

Column: 1672-9145-2026-58-1-3.nxml--Domain
Genes (7): CD2, CD27, CD28, ICOS, TNFRSF14, TNFRSF18, TNFRSF4
